Paper: PMC4690540
Source: Rummagene, which extracts columns of genes from supplementary tables. Genes are given as human symbols even where the study used another organism, and not in the table's order.

Column: v1.xml-Table_3-Time_point
Genes (8): CRISP2 LDHC LUZP4 PAGE5 PRSS50 SYCP1 TAF7L TPTE
